Gene lists read by software from the paper's tables and supplementary files (Rummagene). Names were converted to human gene symbols, whatever the organism studied; row order is not kept.

Genes (6): ERBB2, ERBB3, MLH1, MSH2, MSH6, PMS2
Column: acc-61-239.nxml--Predictor_importance_in_the_MARS_model_for_the_overall_number_of_recurrences; acc-61-239.nxml--Predictor_importance_in_the_MARS_model_for_bladder_cancer_Ki-67_value
Caption: **Table 4**  Results of the MARS model in predicting recurrent tumor Ki-67 value as a surrogate marker of its aggressiveness and biologyInitial cancerSemiquantitative expression of IHC markers (absent to 3+)HER2HER3MLH1MSH2MSH6PMS2E-CADR2 (index of determination)

Paper: PMC9934041
